Paper: PMC11387592
Source: Rummagene, which extracts columns of genes from supplementary tables. Genes are given as human symbols even where the study used another organism, and not in the table's order.

Column: mmc1.pdf-1-Gene_1
Genes (42): CCL5, IL1A, IRAK2, CFLAR, IL1B, NFKB2, BCL3, FOS, CSF1, RELB, TICAM1, REL, CXCL8, EGFR, JUN, EGR1, BCL2A1, CCL2, TRAF2, NFKBIE, TNFAIP2, NFKBIA, TNFSF10, CD83, TNF, CSF3, BIRC3, CSF2, TIFA, CXCL3, ICAM1, BIRC2, CXCL2, IRF1, TNFAIP3, CASP1, STX11, TLR3, NFKB1, CCL20, FASLG, STAT1
